Paper: PMC11573021
Gene lists read by software from the paper's tables and supplementary files (Rummagene). Names were converted to human gene symbols, whatever the organism studied; row order is not kept.

Column: IJO-72-1393.nxml-Table_1-Gene
Genes (10): EGFR, KMT2A, NF1, ERBB2, ATM, RUNX1, FGFR2, PIK3CA, HRAS, PDGFRB

Column: IJO-72-1393.nxml-Table_2-Target_gene
Genes (10): ZEB1, MAPK14, CCNE1, BCL2, CD44, THBS1, CCNE2, ZEB2, CDKN3, E2F1
